Gene lists read by software from the paper's tables and supplementary files (Rummagene). Names were converted to human gene symbols, whatever the organism studied; row order is not kept.

Genes (5): GAPDH, SIGIRR, SLPI, TNFAIP3, TOLLIP
Column: EJI-53-0.nxml--Human_gene
Caption: GAPDHSLPITNFAIP3SIGIRRTOLLIP

Paper: PMC10107746
